Gene lists read by software from the paper's tables and supplementary files (Rummagene). Names were converted to human gene symbols, whatever the organism studied; row order is not kept.

Genes (6): BAP1, KDM5C, PBRM1, PTEN, SETD2, VHL
Column: v1.xml-Table_2-Biomarker

Paper: PMC5431298
